Paper: PMC11545597
Gene lists read by software from the paper's tables and supplementary files (Rummagene). Names were converted to human gene symbols, whatever the organism studied; row order is not kept.

Column: cancers-16-03720.nxml-Table_3-Gene
Genes (7): ACOT4, CD36, FSIP2, ITGA10, PNPLA7, TTLL10, TTN

Column: cancers-16-03720.nxml-Table_4-Gene
Genes (17): ADGRG4, ANKRD33B, BTNL2, CAPZA1, COL11A2, KANSL1, MPP2, MTAP, OR5K4, OSTC, PIAS4, SHANK1, SOX4, SPRED1, TBKBP1, TNNI3, TNXB

Column: cancers-16-03720.nxml-Table_5-Gene
Genes (6): ADGRG4, ANKRD33B, GPSM3, TAP2, TMEM229A, TNXB
